Paper: PMC10346867
Source: Rummagene, which extracts columns of genes from supplementary tables. Genes are given as human symbols even where the study used another organism, and not in the table's order.

Column: fcvm-10-1194402.pdf-0-Gene; Table1.xlsx-Sheet1-Table1_Distribution_of_calpain_in_the_human_body
Genes (15): ADGB CAPN1 CAPN10 CAPN11 CAPN12 CAPN13 CAPN14 CAPN15 CAPN2 CAPN3 CAPN5 CAPN6 CAPN7 CAPN8 CAPN9
